Paper: PMC6688525
Source: Rummagene, which extracts columns of genes from supplementary tables. Genes are given as human symbols even where the study used another organism, and not in the table's order.

Column: Table_1.XLSX-Sheet1-Genes
Caption: prognosis (17). The core genes to identify the mesenchymal subtype glioma was shown in **Table S1**  The core genes for the mesenchymal subtype glioma  Click here for additional data file
Genes (212): ACP3 ACSL1 ADAM12 ALDH3B1 ALOX5 AMPD3 ANXA1 ANXA2 ANXA4 ARHGAP29 ARPC1B ARSJ ASL BATF BDKRB2 BLVRB BNC2 C1orf54 C5AR1 CASP1 CASP4 CASP5 CASP8 CAST CAVIN1 CCR5 CD14 CD2AP CD4 CDCP1 CEBPB CHI3L1 CLCF1 CLEC2B CLIC1 CNN2 COL1A1 COL1A2 COL5A1 COL8A2 COLGALT1 COPZ2 CPQ CSTA CTSB CTSC CTSZ CYBRD1 CYTH4 CYTIP DAB2 DCBLD2 DOK3 DRAM1 DSC2 DSE EFEMP2 EHD2 ELF4 EMP3 ENG FCGR2A FCGR2B FES FHL2 FHOD1 FMNL1 FNDC3B FOLR2 FPR3 FURIN FXYD5 GCNT1 GNA15 GRN HEXA HEXB HFE HK3 ICAM3 IFI30 IGFBP6 IL15RA IL1R1 IL4R IQGAP1 ITGA4 ITGA5 ITGAM ITGB2 KYNU LAIR1 LAMB1 LAPTM5 LCP1 LCP2 LGALS1 LGALS3 LHFPL2 LILRB2 LILRB3 LOX LRRFIP1 LTBP1 LTBP2 LY75 LY96 MAFB MAN1A1 MAN2A1 MAN2B1 MAPK13 MCUB MFSD1 MGAT1 MGST2 MRC2 MS4A4A MSR1 MVP MYH9 MYO1F MYOF NCF2 NCF4 NOD2 NPC2 NRP1 P4HA2 PDPN PHF11 PIGP PLA2G15 PLAU PLAUR PLK3 PLS3 POLD4 PROCR PTGER4 PTPN22 PTPN6 PTPRC PYGL RAB11FIP1 RAB27A RAB32 RABGAP1L RAC2 RBKS RBMS1 RELB RHOG RRAS RUNX2 S100A11 S100A13 S100A4 SAT1 SCPEP1 SEC24D SERPINA1 SERPINE1 SFT2D2 SH2B3 SHC1 SIGLEC7 SIGLEC9 SLAMF8 SLC10A3 SLC11A1 SLC16A3 SP100 SQOR SRPX2 ST14 STAB1 STAT6 STXBP2 SWAP70 SYNGR2 SYPL1 TCIRG1 TEC TES TGFBI TGFBR2 TGOLN2 THBD THBS1 THEMIS2 TIMP1 TLR2 TLR4 TMBIM1 TNFAIP3 TNFAIP8 TNFRSF11A TNFRSF1A TNFRSF1B TRADD TRIM22 TRIM38 TRPM2 UAP1 UCP2 VAMP5 VDR WIPF1 WWTR1 YAP1 ZNF217
